Paper: PMC8598129
Gene lists read by software from the paper's tables and supplementary files (Rummagene). Names were converted to human gene symbols, whatever the organism studied; row order is not kept.

Column: ijgm-14-8149.nxml--Gene_Pair_1
Caption: categories of the IRGs and their coefficients in the prognostic signature are presented in **Table 1**  The Name and Category of Each Immune-Related Gene and Coefficient in the Prognostic SignatureSEMA4GOXTRBIRC5ECDIRF1SLC11A1OAS1CSF3RBMP2DCKLRSAM1BMP4CALCRLTRAF3SSTR2JAK1ANGPTL2NMBFLT1CMTM3FAM3CACVR2ACRLF3PGFNR3C2NR2F6
Genes (24): APOBEC3C BIRC5 BST2 CXCL12 CYLD F2R HSPA1L IL17RC ITGAV KLRC2 LGR5 MR1 MSR1 MX1 NEDD4 NR2E1 PLAUR PPP3CB PSMD5 RAC3 RELB ROBO2 SEMA4G TFRC

Column: ijgm-14-8149.nxml--Gene_Pair_2
Genes (26): ACVR2A ANGPTL2 BIRC5 BMP2 BMP4 CALCRL CMTM3 CRLF3 CSF3R DCK ECD FAM3C FLT1 IRF1 JAK1 LRSAM1 NMB NR2F6 NR3C2 OAS1 OXTR PGF SEMA4G SLC11A1 SSTR2 TRAF3
